Gene lists read by software from the paper's tables and supplementary files (Rummagene). Names were converted to human gene symbols, whatever the organism studied; row order is not kept.

Genes (2114): RAB11FIP2 SEMA4D MRPL17 MCPH1 XKR5 ATAD2 PLSCR4 WDR18 PLCB1 MEIS1 PRDM8 NDUFAF5 ERP44 EYA4 TMEM259 FBXW11 HKDC1 ULK3 PSMB6 ADAMTSL3 DIDO1 CRISPLD2 CADPS2 ID4 KLK5 ELF2 MAP3K7CL EIF2AK4 CDH18 DLG2 AK1 STARD9 MPV17L2 MEF2C SGTB SLC7A7 ST6GALNAC6 BMP7 NRG4 PRKX RBBP9 NRP2 MTHFD1 SPPL3 C2CD2L RB1CC1 DEFB112 ATP9B SMIM8 PRXL2B PAAF1 HDAC8 USP54 MYO9B OLFM3 FERMT2 POPDC2 GAB3 NECTIN1 STAG2 CPSF6 PDE4C OSBPL10 CSRP2 STXBP6 PUS1 VSNL1 ZPBP TPRG1L ACSL3 SHB TTYH1 DHTKD1 WAS PARN RALY CCDC190 BRD2 FAIM GEM PPP1R12C PALLD CFAP69 RPS4X CAPS2 PIBF1 ATOSA HES7 TJP1 SCP2 ZNF395 ANKUB1 ZGRF1 FARS2 ECT2 TINAGL1 FANK1 LRRFIP1 SAMHD1 CNN1 CAPN7 TNK2 VPS26A MFN2 KRT80 MRS2 SEC14L3 ZFPM1 STMN2 WDR20 NCAM1 AP5Z1 NBN WASL ADAMTSL1 PPM1M KDM6A NDST3 TRPM4 EOGT GLI3 CD274 TFRC ANXA13 ANKRD66 GPAT2 SPTLC1 MSRB3 PLIN5 SLC5A8 FBXL17 TCEA1 TLK1 CLDND1 VGLL1 DYM FUT7 PSME2 ZNF26 HSPD1 CDK20 TOX RNF130 ADAMTS4 REEP5 TRIP12 MAPK8IP2 LMNTD1 DDC LIPG SAP30 PPP1R15B SMTNL2 DAPL1 SBNO2 RBM28 CASP8 SLC37A3 SF3B1 GOT1 CHN1 LARGE2 HACE1 CIPC SLC45A2 SYNDIG1 KLF4 CFL2 GCDH PPIA SORCS1 GPALPP1 BET1 RAP1GAP ECHDC1 GLI2 SLC3A2 EML2 CIB1 PLEKHD1 PLEKHM2 STX16 TMEM178A AQP3 RNF19B IL22RA1 DUS3L RAB17 AP3B1 BCAR1 SYTL2 MEP1A CAMKK1 SLC35C1 TMEM192 GRM7 CPEB4 KIF3A HORMAD2 ALDH4A1 CXCR1 CFAP161 C2CD5 SKAP2 CBLN2 VPS35 FEZ1 PPP1R42 CILP SFMBT2 RAD23A IPCEF1 SPART GNAZ ALDH1A3 RAP2C PSMA1 MMADHC CYB5A ASB9 NUDT7 RDH10 ZMYM4 PLGRKT TCF20 MVD SCAPER LRAT SLC45A4 MTURN TNFAIP6 RNPC3 PLA2G1B ZNF277 GALT ALCAM DCP2 C1QA FDXACB1 IL12A LTBR FOCAD DDR1 LDB1 MBTPS2 CDO1 RAB3C PPP3R1 CDCA2 NOD2 HARS1 CGAS HS3ST6 LIG1 SCARA5 WNK1 FAM174A PDYN WWTR1 TOMM40 AQP5 ANKRD37 BEGAIN SYT9 TRHDE RUNX2 KYNU STK38L PSMD7 FCN1 IL6ST GIPC1 KLF2 GLCE FZD6 TNKS FN3KRP TMEM218 SPSB4 RHOQ ATP1A1 KIAA0319L PEAK1 UTP15 MAP7D1 IRAK1BP1 TMEM201 ATXN10 HCK FOSB TRAFD1 PER1 SYTL4 ACSL1 PRMT2 ZZZ3 ROPN1 CTSV NCS1 RIT1 APBB1 IL10RA WRN PPA1 FASN GMNC YKT6 EXOC7 PLEKHB1 GADD45B MPHOSPH10 MTMR12 PDCD4 SLC7A8 PDE4B GZMK PAWR FAM171A1 RHBDL3 RTP4 LRWD1 GOLGA5 WDR17 WARS1 NEK3 KMT5C PLPPR4 ABCC1 CLHC1 EFNB1 CILK1 PML NPHS2 TPH2 EPB41 CLIC3 COIL COQ4 SEC62 ROPN1L SLC35D2 NMI TIPE3 GPA33 CXCR4 TTC1 SLC38A7 CDH2 TARS1 E2F2 LRRK1 GINS1 INTS13 DNAAF11 PLCB4 RNF43 DRC7 SNX10 TMEM120A MMP7 GRIA4 GPCPD1 ATP2B1 PNOC IGSF8 C1QTNF2 MED21 CRISPLD1 CDC73 RAB19 INHBB PROK2 SLC25A5 SAXO6 ADGRG2 NCLN SEMA4B SMARCE1 FAIM2 WNT5A HOXA10 KLF8 C1S PKM FH CEP72 ETFDH SLC35F2 ANAPC13 VPS26C DDIT4L PADI2 WDR43 EXOC1 PAXIP1 SMAD1 TMEM126B ACAD8 HEXB SLC39A14 SLC6A6 HAUS4 VEGFA METTL21C AGTPBP1 RPL18A MBD1 LRRC26 ADNP PEX11A OTUD4 GOPC HERPUD1 RBM43 PKN1 DNAJC6 TBC1D30 FGFRL1 SIAE CADM1 DUSP4 RCC1L PDE8B BCL11B EPHA3 FHDC1 MAP3K6 NLE1 MINDY4 NDUFS5 RPS6KB2 PUM1 HK3 KBTBD8 ANO4 XRN2 PTTG1 ITIH5 GLIPR1 TENM3 AKR1A1 HSPA14 COL8A1 RABAC1 GHITM NOAZFP AHI1 MOCS1 DTNA ITFG1 VARS1 MYF6 MS4A8 PTPRN CDR2 ZNF768 PYM1 CD2AP PTCH1 TMEM183A WDR35 CNTN3 MCM7 NAV2 TXNRD1 SACK1D GPR158 BMI1 PCNX3 SYK WDR36 CMTR1 ZDHHC20 TRAPPC10 KIFC3 SOX9 EIF3L LAYN CTLA4 UVRAG TCF19 DIPK1C SEC24A APLP2 RNF6 NMU SNAP29 CERKL DCK MBIP GET4 CD96 GTF3C3 CTDP1 STK3 DIS3 CAMTA1 GBX2 PPP2R5C ZFP36 FAAP24 LNX2 METTL21A TCF3 MAP2K5 EHF MRM1 PEX7 ST14 MMP13 IL12B CEP135 PDHA1 CHEK2 BTBD2 NCK2 USH1C STX3 ABCC5 DTNBP1 FHL3 CMBL LUM LDB3 TTC29 ZFAND3 RTN3 PSEN2 PCSK5 PRTFDC1 LRRIQ1 KLK12 NDUFV1 RGS4 ZNF777 SCN7A ZUP1 DOCK1 MAP1A AASDH ITGA4 EML1 PTPRN2 MKI67 CALCOCO1 BDH2 FAM81A ADSL CALHM3 DUSP26 KRT18 BMPR1B PABPC4 ZSCAN2 FAM107B CHP2 DDX24 EMP1 COG3 SNRNP40 TACC2 MYO18B LMTK2 KLK6 ANGPTL5 SLC38A3 SLC39A8 EHMT2 PGM3 TM4SF1 KANSL3 MSRB2 MTSS1 TFB2M TBC1D31 RAB20 PSMC6 FGF16 JAG2 IFRD1 CELF6 SALL1 RLBP1 ZC4H2 UHRF1 TUBGCP2 GALNT17 SAFB2 DNAJB6 PLEKHB2 KLF13 NGEF NR4A2 CHST8 MKX CTNND1 BTBD7 ASPN CEP350 ORC4 CA10 ATP6V0A4 SWAP70 CBX8 DGAT2 PDZK1IP1 CAMK1 BAIAP2 DAGLA DTX3L PCDH7 ZNF554 ACSS3 SERPINB7 USP28 IREB2 HSPB2 TGFBI CPT1B MTFR1 STIM1 ACSF3 PRCP IL20RA SPAST AQP9 SALL2 RALGPS1 COPZ2 FMR1 CCNQ VIT FRMD8 FGF5 DDX6 CCNG2 USP32 CCN5 CXCL12 KIF5C TMEM114 WASF1 METAP1 PNCK TUT1 IL21R PPP6R2 RGS18 MYLIP DGKB UCP1 PLEKHM1 SLC6A17 CNTN4 DNTTIP1 BEND5 UBE2E3 DNALI1 AFDN PROM2 TTC5 GLO1 VAMP3 CXCL10 CETN3 DENND2D FAM193B PRRC2C ASB11 CHST15 FOXJ1 PDGFRL PHB1 UBL3 KRT8 TBC1D2 SSRP1 KLK7 COG2 NTRK2 CSF2 ARFGAP1 HSPA12A INPP5K RXRG DES DNAH6 NCKAP1 NUP62CL PIMREG MSANTD4 EPAS1 CFLAR RPLP0 APOO RNF180 MBD4 TCN1 FAM167A STAR SH2D1A HSD17B4 SSC4D PTGR2 PTGER2 CALR3 DDX19A APOE NPNT CEP162 RIMKLB TBC1D8 PDZRN4 PTGFR LRIT3 LRP10 ADAM19 MYSM1 ARHGAP4 DENND4C KIAA0232 RORA FCHO2 MTRF1L HSF4 KY CDCA7L SPATA7 NXT2 GPNMB SLC12A2 FAM177B ELOVL6 ALDOA IMPDH1 FN3K SMAD7 NPFFR2 VTA1 SERBP1 CEP89 C1QTNF7 HPRT1 DCAF12 ETS2 NXNL2 GOLGA4 PIK3C2A ZNF235 RALGAPA2 SHH SORT1 RAB39A HEY2 TIAM2 RBBP6 CDRT4 ZFC3H1 WAPL KMT5B TBC1D1 EYA1 DTNB EXOC3L2 ALDH1A2 MEN1 ZNF496 PSMD2 INPP5A CTHRC1 PRMT9 LY86 FOLR2 PDK4 ADIPOQ LMNB1 RRAGB MAT1A MRGPRF RC3H1 SMARCA1 SULT4A1 CRELD2 TNFRSF11B NOL8 DUSP6 PARD6G RBM23 FOXK2 AATF CCKBR DNAJB5 FDXR PLXNB3 PDE4A NECAP1 CRABP2 ZNF274 TNIP3 SP7 LONRF3 PYCR2 CASP7 ARHGDIB RSBN1L JCAD ADGRF4 KHDRBS3 RALGPS2 HMGB3 SMUG1 LRRTM3 RMND5B NSMCE2 IL36R ERP27 CDCA8 ENTPD3 PRPSAP1 NRN1 LIN52 TRAK2 SNAP25 AIP TMEM63B TVP23A PTK2 SNTG1 DDO ADGRB3 RHBDD2 INSC KDR CILP2 ESRP1 CLGN TSPAN15 MINAR2 CCL21 UROS PGRMC1 USP47 GAN CALY SNRPB RAP1GDS1 LRFN5 HIVEP2 RTCB AXIN2 WRNIP1 ABCD1 ARHGEF6 ABHD11 SERPINB1 BTF3 PABIR2 SERPINI1 RBM42 THEMIS ASB2 MLLT1 UBE2U COMMD7 POC1B PPP6C NDC1 VWA5A OLFML1 CERT1 ACSL6 PACS1 TSC22D1 QPCT CAPN1 ST18 NR4A3 SUGP2 CCDC28A FAM221A PRKCB MAMLD1 CENPK PPIF KLF10 SGF29 ULK1 NONO ZNF23 SOX8 CEP131 RNF128 TOM1 DPYD ARHGDIG FREM2 HAUS2 EIF2S3 ZNF449 COMMD1 COMMD4 DOK2 CPA6 BLTP3B DCTN6 ENTR1 SMOC1 UNC93A NCOA2 RGS16 SDF2L1 EARS2 TPCN2 NAB1 CD300E CAMK2B THBS2 MYCT1 C1QL2 GXYLT1 OGDH BMF DRC11 FAM78A DHDDS LMO1 MVK LURAP1L GPSM3 VSTM2A ELOVL7 ARHGEF12 ADAMTS20 SAMSN1 THAP5 CDON PGC GGT7 RWDD3 DDIT4 NAA15 MKNK1 TMEM132C SAR1B GRAMD1C NEK2 CCN1 CLUH CMTM7 SIX1 DCUN1D4 PRUNE1 GABRA1 ACOT7 ADRA2B S100A5 TBC1D32 PAFAH1B2 TAF1C NINL CCNB3 MPRIP CLPX ZNF521 CLPTM1L POGLUT2 GDE1 UBR7 DDX11 PDHX EPS8L2 SGK1 MCM5 ARHGAP10 SLC45A3 RERE SLC71A2 NCKAP1L EML3 KIF18A NUDT14 MTMR3 PDGFC BATF2 MRPL18 FMO1 PKP4 CAVIN1 LTV1 LAMP2 CRBN PIP5K1B FAM20C LRRC31 ST6GAL1 CDHR5 HNRNPH3 SLC25A28 HHEX NUDT9 E4F1 LMCD1 SIPA1L1 EMCN MBD5 GRIPAP1 SLC49A3 TBX19 EXTL2 NARS2 IGBP1 LVRN FBXO8 CDH13 HNRNPA2B1 PLEKHA5 EFHD1 RPUSD1 TSPAN3 AMBRA1 TBC1D4 LARP1 MCOLN2 CHIC1 AOC1 LINGO1 TMEM131L DOT1L PIK3CG TAF8 RUSC2 CD1E ALAS1 TGIF2 PARP16 PYCR1 RAD50 SRF CALM1 ANXA3 DDIAS DISC1 POLK APLF BTLA SERINC2 GAP43 RAD54B ITPRID2 TCP11L1 PARK7 TXNDC16 UBE2H TMEM168 WFS1 HYCC1 PLRG1 PPARGC1A LGR5 TRAF3IP3 PHACTR4 SLC35G1 THG1L GLCCI1 CNMD RNF44 MPZL1 TAPBPL TMEFF2 F2R PIAS3 DDX17 LRRC63 GALNT14 DDX59 TYW3 MVB12B GOT2 KCNC4 IDH1 PATJ CAD HDAC9 MYRFL HSCB MEX3C DCAF6 BFAR FAM20B HSPH1 CMAS SLC40A1 SH3BP5L ALG14 OSGIN1 NCBP3 ZNF335 SCN3A COQ8B CRY2 HNRNPK PID1 CABP1 DTX4 ARNT2 RDH12 STARD3 CABP2 BAALC PBX3 MDFI CDK5 MDH2 SLC25A31 GPM6B RCOR3 PDCD7 SLC25A25 PAK1 MRPL14 ZNF804A RRM2B SLC4A4 RIMS1 RNPEP ECHDC3 AKAP3 SAFB SLTM PRDM4 RAD51AP1 PTPN2 DHRS11 GMFG REEP4 TOX2 ST6GALNAC4 SEC11C SLC25A29 SLC38A1 TRIM3 MCOLN3 FGFR2 WDR11 SCYL3 UBE2O METTL6 YWHAH LGMN ANKRD29 TPPP AFG2A ACP7 SERPINA12 YIPF6 PTPRR SPARC GNG2 CLTA RLIM CYTIP LNPK SLC17A8 ZMYM3 AGRN SKIC2 AACS CIDEA NUMA1 CDC14B LAPTM5 DAW1 TFR2 SLC9B2 NDP OLA1 PSMD5 HIBADH RABL2B EPB41L1 GALNT7 ZBTB49 MLH1 NDE1 TTC7B VMO1 BLM GBGT1 OXSR1 TMTC2 DSCAML1 RNF114 BMS1 PELO PRSS16 PKDCC SLCO4A1 CA3 GNAO1 RCSD1 ECE1 EMC2 FOXP4 HNRNPM ZC3H12A GPRC5C RNF4 DCAF11 TP53INP1 CCL20 FREM1 SLBP ZFYVE1 RP1 GBE1 SNCA ZNF655 DMXL2 ZNF532 MLYCD EIF4A1 CSRP1 PENK NEK1 CCDC82 ACAA2 KCNIP3 ACSM3 ZBBX SLC1A3 IFIH1 RBMS2 LGI1 MYB TET2 TMEM106B PDGFA RUVBL1 COLEC11 TMEM38A LCLAT1 TMEM130 GGNBP2 CAB39L VEPH1 CSF1 ALAD RAB15 BICRAL HMBOX1 MYO3B PHLDB2 SCPEP1 RDX PTH2R CORO1C VLDLR RBM38 SORBS2 INSIG2 SPECC1L SPC24 PTHLH SSR3 EPC1 NCMAP CRYAB CCDC77 SHF HMMR RNASEH2C GPRC5A CDV3 UNC80 SH2D3C PRKAG2 MMUT ANTXR2 DDX41 PHACTR1 PARVG TCERG1 ENPP3 CAV2 PSMA5 ASNS ADGRV1 SHROOM2 CHEK1 TSPAN9 NXPH3 DPF1 IL1R2 NEO1 ZNF619 GMEB2 NACC2 ANXA10 GBF1 APCDD1 ALDOB PCMTD1 CRB1 EIF4B TTC8 FST INKA2 SLC35F3 SDC4 STAMBPL1 AGR2 CNTN1 EEFSEC GIMAP1 MAP6 APEX2 PPP1R16B SEMA3F ACAN SMARCA2 TOGARAM2 MED23 RPL3 SMARCAL1 MST1R EDN3 AGT FADS1 LIMCH1 IRX3 MYO3A PSRC1 DCPH1 CA11 CEMIP2 PAG1 JPH1 SCN2A PXMP4 FAM117B ERBIN FAH TTC38 SPP1 G3BP2 B3GALNT1 ACTB LYN MME INTS6 SLC52A2 FGF8 SORL1 TMX4 EPHA7 SERPINA5 CPEB2 CD9 CHL1 TMEM266 FECH SLC30A5 RBM5 HIVEP1 SNX15 GALNT18 GDF10 PIGO EIF4G1 GMPPA LSAMP P4HA3 CALR RAB39B ACTG2 CA6 DMRT1 ATP6V1H DLG5 POPDC1 MYLK3 OSM ACAP1 GPR87 ACO1 SSPN IFI6 HEPACAM WNT10A DNAJB11 GDA TPX2 L1CAM TIMM50 ABHD16A YEATS4 RABGAP1 TCF25 DECR1 HES1 TUT7 CUEDC2 STC2 TIAM1 APEX1 UTRN FBXO32 ACIN1 KIF21A NAA16 MASP1 GRK6 SH3GL2 DNAI1 PCDH17 MFGE8 ETHE1 COL28A1 ZHX3 FGL2 SPTLC2 SMPX ADAMTS16 RNF217 RFXANK PRR5L RAB2A PLEKHG2 GTSE1 ROCK1 SLC35B2 STX1A SUV39H1 TIMP2 CFAP77 ADGRL2 WNT7B BUD23 PSMB7 CSAD CHCHD3 TP53INP2 SLC44A2 LGALS7 DMRT2 ABCC9 TCN2 SLC43A3 ASPHD2 NUP37 TSPAN33 PDLIM7 KLHL20 SCARB1 NDRG4 SUPT3H RHOT1 GPR83 AIG1 CLEC4G HAPLN3 ABHD6 SASH3 RGS9 PCDH20 SMC3 ARHGAP27 ARSJ PHLPP1 AKT3 CD164L2 KLHDC8A FRZB THAP2 SCN4B EDNRA ERRFI1 SRPX SHISAL1 AK5 PROKR1 SCN3B RETN GPR132 TM2D1 CLASP2 ELMO1 SPRYD3 SCOC MCL1 CR2 SERPINH1 TRIP11 LEF1 RELN GCGR EEF1B2 SLC52A3 TTLL1 ATF7IP DLC1 PHB2 AAGAB OSBPL6 RSPO2 GRIK2 ABTB3 PRDM2 HINFP XRCC5 LAIR1 DKKL1 KLC4 GPLD1 FAF2 NPTX2 HS3ST2 ALX1 EXOG RGMB TBC1D9 SLC41A2 LMOD1 SLC25A48 FBXL18 GRINA DGCR2 AMOTL2 TBC1D15 RAB28 CXCR3 SERPINB11 TMC5 LRRC40 LRP2 SHISA3 MSX1 CSNK1A1 LIMD1 SEC22A PRKRA CCSER1 ARHGEF25 IQGAP2 FAM111B BMP4 TAB3 MSL3 ACTL6A CORO1A ABHD1 GOLGA7 NTRK3 SUOX ANGPTL1 DPY19L3 TFAP2B SETD2 BCLAF1 TBC1D7 CD34 LDB2 DENND5A AIFM1 VPS18 RRM1 MOCOS ARL14EPL NRXN2 C1QL1 COL2A1 PIAS1 RPS6KL1 OGFR CADM3 MAN2A2 BIN3 PDZRN3 PRUNE2 LIF HOXC11 RB1 PQBP1 PRDX6 ANLN CERK FCER1A CAMK2G NOX5 SNPH PDE4DIP PALD1 FBXO31 CSDE1 RHOV ARHGEF16 PTGR3 AREG GLS WDR93 AXIN1 SERINC5 DEPDC1B SLC26A11 MCCC2 PPEF1 CD82 TRIM7 NDUFAF6 LPO RAPGEF4 PCIF1 LRRIQ3 CMTM2 NCOA6 CAPN5 MYRIP RO60 CAPN6 POC5 OGN ARMC8 MFHAS1 BMP1 ATG4C NPY1R FAM3C MIMS2 RNF145 TMCC1 RPH3AL MID1 EIF3G PLIN1 IL12RB1 COPS3 TXNL1 NSUN2 REPS2 FBXO48 MREG ITGA7 HEATR4 UBE2V1 EPS15 NUMB ACSL5 CD44 VCP YWHAB CCM2L JADE2 TSPAN11 ELMO2 RBM26 CD4 RSPH4A ZXDC MAP3K13 ADAM12 GXYLT2 BCAS3 IL33R ROBO2 GRID2 RUNDC3A MEIS2 ROBO4 TAX1BP1 STOML1 AKAP11 PVRIG SDCCAG8 IQUB RNASEH2B MYBPC3 STX7 TGIF1 PGS1 TAF6 L2HGDH CTH ZMAT1 FEM1B MEOX2 ARPC1B ROBO1 SH3BP4 DNAJB12 PTPDC1 PPP1R2 HBEGF TAB1 TBX15 MAPT PCBD2 TPP2 SHOX2 SLC14A1 PCYOX1 BCAP29 RNF121 MOCS2 FMR1NB VIRMA STAU2 RBM19 PLCD1 BAIAP2L2 TMEM117 SUCO WRAP73 TCEANC UAP1L1 EIF3H ISG15 NEDD9 MEGF10 FGR YWHAG TUB CDKN2AIP PAX2 TTLL7 EIF1AX CELF2 TTLL5 HDAC4 IPO4 PEX11B LANCL1 FAM78B MB LCK GIGYF2 CCND1 GCC1 GADL1 ZNF331 IFT54 TTYH3 FOXP1 RERG TEX264 PAN3 DET1 STMN4 UCHL3 MCFD2 FBP2 COQ7 RERGL ADAMTSL4 CBX2 SMG8 AFAP1 EPS8 TNFSF4 HM13 DCLK1 GRAMD1B SLU7 IFT74 KCNN1 TPMT HOXC10 BDNF PAK5 USP12 SCIN SOST TUBE1 HLX OMD ALDH1A1 GRP MINAR1 PITRM1 PTBP1 TAP2 PSMD8 MED12L PCK1 NR1H3 THRAP3 MYH11 EDRF1 POC1A ZFTRAF1 FRMPD4 FAM53B SORCS3 DENND6B GPATCH2 CRACR2B ADHFE1 NRXN1 SATB2 ENDOD1 CBY2 RIC8B OPHN1 SLC9D1 REV3L CCDC69 RER1 SH3BGRL GUCY1A1 TIPRL XPNPEP1 KANK4 POLA2 MRPL58 LAP3 STX18 SCNN1G CDH19 ALDH18A1 BNIP3L NEXN MAPK3 CDC34 LYPD6B CLTB ICA1 DHX29 MBLAC2 F13A1 B4GALT5 TBX18 PDE7A VPS36 PAK6 TCFL5 DYNC1I2 TEX30 SRSF5 KAZN HSD17B2 ARID5B NBAS ACAD11 ADORA2A SPICE1 TUSC3 ALPK1 GDAP1 PATZ1 STMN1 HOXB2 ANKRD46 ALG5 CHODL ZMAT3 ZBTB48 BUB1B SYT1 BCL2L14 HIPK3 SLC29A4 SLC22A16 CNKSR3 KRT19 CCDC85C MRAS GRIP2 MACC1 LDAH CSNK1D CD40 SGCE TBL2 PCSK7 ANKRD28 HOXC4 PFKP AKR1B1 MYO9A INA RAB3IP GPR37 TRIM16 PSMD4 BIRC2 OTOR XYLT2 DNA2 FAM13A ENPEP ATP9A IVNS1ABP DYDC2 DEGS1 CTSD MAPK8IP1 ADAM23 XXYLT1 GDF1 PRDX2 OPTN SFPQ PLEKHA1 CDKN1C MRAP2 PLEKHA7 EPSTI1 HS3ST5 CKAP2 NAF1 CACNG1 GNA11 PHYKPL EEF1AKMT2 CAPSL MAP1B MCU ARHGEF19 CHM RAB11FIP1 KATNB1 JAKMIP1 POFUT2 AHSG DDX56 UXS1 NKD2 IFNGR2 COQ10B EGFL6 NUCB2 SLC7A1 TXNL4B PPP1R37 AURKA TRAPPC11 IL5RA MYO1G GDPD5 LIN9 HOMER1 TRAK1 CAV1 EIF2S1 HMOX1 KANK1 PBX2 FAM114A2 ADD3 MAGED2 KDM5A FITM2 BROX YTHDC2 GPM6A TBL1X TDRD3 OSBPL5 THBS1 KCNN2 PDGFRB HBP1 TSPAN14 PSMB4 GPT2 TFPI2 FUNDC1 GPAT3 DNAJC11 ORC5 NEK10 KIF2A PLP1 METRNL PDZK1 PARD3 C2CD3 TMEM131 NPY ANGPTL7 PIK3R5 SLC1A1 ENTPD5 NR2C1 TNS2 SLC27A6 GATM TGM7 ZNF687 PTGS1 TMEM14A NUBP1 SNAI2 LTO1 SLC18A1 SLC16A9 DBNDD2 SDCBP2 NIPSNAP2 RUFY3 MED30 TM4SF4 CYTH1 ARMC6 BUB3 FLI1 MAT2B ATXN3 THAP6 DSC1 NOL9 TSPAN12 TAF4B TMEM42 PDLIM5 VCF1 THRB DYNC2I1 IPO5 DBX2 RGMA GIT2 SLC25A37 MRPS23 TCF7L2 TRIM36 NOTCH3 ANK3 BMP5 EGLN2 PARD3B FBXW5 DNAJC8 SERINC3 POLG GORAB ARHGAP6 SDF4 IBTK EMP2 ITGA8 STEAP4 EVL ZNF536 ASNSD1 RASAL3 NADK2 TCF21 MAT2A ZNF444 FAM135A RFTN1 PSMB2 RCN2 CCK ADM AKAP4 AP2A2 DPYSL3 IL10 FGF9 BTK BCAT2 SPATS2L STAC2 PYROXD2 ATRX SFXN1 CALCRL PIGF ZNF318 MPZ ENOX2 CRADD NHS FHIP2B EEF1E1 PSMA7 TMEM26 CNTN2 FAM124B TTC12 ERC2 HACL1 MAK NUDCD2 AP1G1 LCP1 RGS10 GPKOW ELOVL4 SLC39A3 ATP6V1A COTL1 GSR OSBPL2 CDK15 RRN3 SEMA4C PUS3 TTC21B RCAN2 TGDS CALM2 TNC PHKA1 PITX2 CAB39 ATG9A APELA RNH1 PLK2 RND3 WDR1 CELSR2
Column: Table_7.XLSX-lncRNA-mRNA-Unnamed_2
Caption: lncRNAs, and screened out a total of 2339 genes with target relationships between lncRNAs (**Supplementary Table S7**)  Click here for additional data file

Genes (649): AASS HNRNPK GBX2 ZNF644 AQP8 SP110 ADGRB2 EBF2 XIAP TMCO4 SLC39A2 TMEM40 RNF123 ACACA CEP126 USP6NL RDH13 NFYC ALAS1 CRYGS BBS4 LANCL1 CEP70 EPSTI1 H6PD IKZF4 ZBED1 ZNF687 NFAT5 MCTP2 PML PLEKHA4 PIAS2 COQ4 TNXB LUZP1 FAM20A TLE2 TMEM209 EEFSEC CNTN2 PCMTD1 ZNF354C ALDOB PLCD4 SPICE1 ECHDC1 KIF5C KLHL3 RPL38 CDHR5 IDO1 TMEM54 TACC1 PDZD2 DOT1L PIK3CD RCCD1 ARAP1 CDK6 CTTNBP2 GPLD1 TNS1 ZNF385B ARFGAP3 PKIB HIGD1A GPM6B ZNF12 FAM81A MARK3 ZMYM1 EHMT2 EPC1 QPCT IKZF5 ZNF618 TTLL5 PLEKHM2 NAV1 RAB15 AADAT DEFB112 SYNRG ACADVL THBS2 ZNF205 ZNF385D SMS CR2 TREX1 PLAC8 HELZ IL33 ZSCAN20 PNPLA6 CEPT1 PARP9 CD47 ADORA2A MKNK1 PRR15L BPIFB1 STARD9 NCMAP FUT1 YIF1A MICAL3 KNDC1 INTS14 PYROXD2 TRPS1 FRMD1 COG2 SIRPA FSTL5 BDNF ADAMTS17 DLGAP4 ST6GALNAC6 SLITRK2 RALGPS1 PDP1 WFDC13 COQ7 HMCN2 MAP4K4 RAI14 COMMD6 NR4A2 BTBD7 DHX34 UAP1 DCTN2 USP11 CLN3 RBM27 LAMA2 PYCR1 SYK PLB1 RIGI TCF7L2 PLCB4 ISG15 IRF1 DBNDD1 KCND3 XAF1 ZNF70 RUNX1T1 KANK1 MAP3K12 ERCC6 DHRS7B PSAT1 RPSA SLC16A9 CXCL10 ARNT MTG1 CHL1 P2RX1 EPB41L1 SF3B1 MBD5 RAB23 USP3 SETD1A FST TACSTD2 OPLAH SLC5A1 PRICKLE4 C5 SAP130 TEX264 PAFAH2 NT5C3A B3GALNT2 CCDC85C MPZL1 ISLR ADAT1 KDF1 BMAL2 CLASP2 ABCC4 TMEM270 FRMD6 PRELID3A TSC1 AIFM2 C1QTNF3 SETBP1 BATF2 HMCN1 ACSL5 SORBS1 ZNF354A ADAR MPZ SCUBE3 KMT5A TPD52L1 AKT3 UCHL3 GLCE METTL18 ZNF263 RGS3 INVS PLEKHD1 PLAG1 TIFA RPAIN RNASE12 TNS3 HSPA8 CCNB1 BDH1 HEXB ATP10B DISP1 LRP8 HPS1 ITPR2 BUD31 TRRAP IFIT2 TPMT MYO9B MAN2A2 FDXR ETS1 CX3CR1 EXOC1 KLF15 GLRX ACAP2 RAB20 ITPKB MECOM NMT2 UBE2D4 LARS1 MLIP CADM1 GCNT1 TUT7 TXNDC16 AHSG SAMD9 KCTD17 OSBPL6 DNAAF3 REEP4 CPTP KCNIP2 IP6K1 TBC1D16 SQOR HPS4 DZIP1L SLC15A1 SLC38A7 SERINC2 MYH10 AGFG1 COL13A1 TCERG1 MRTFA RTEL1 LDLRAD1 ZNF518B PARP14 OXTR OCLN IFIH1 SLC7A2 WNK1 ADGRG2 KIF13A LGR5 ASXL2 FXYD3 EID2 SPHK2 CKAP2L ACTN1 P4HA1 USP20 NETO1 ZBTB16 SRRM2 ACMSD IMMT PPP1R12B RIMKLB ZC3H7A STAU1 NFIB COL11A1 MARK2 FAM114A2 WDR54 PRP4K TMEM192 RBMX TRAK2 UPK1B PALLD CNST NNAT CRYAB ITPR1 FARP2 ATL1 TENM3 IZUMO1 CNN1 TEPSIN ERP27 CLHC1 CD274 GLI1 ISG20 USP16 FNDC3B TMEM130 HSF4 TAX1BP1 RNF220 CMPK2 SCTR CPAP ATP6V0A4 HSD11B1 TNFAIP6 AKR1B1 BICD1 AGR2 ADGRG6 ADGRF4 FAT2 HMMR MYB EPB41L2 SLC25A22 GDA G0S2 WRN ANO4 ZSCAN29 TNFSF10 SLC25A37 EML6 PITRM1 ADGRA3 CHRNA7 HEATR1 DENND2C KLHL32 FGF14 CCDC190 NGEF LINGO1 DGKD IFI44L TSTD1 ADAM22 ASNS LXN RORC SDCBP2 TFDP2 TRAPPC9 ANGPTL1 MKLN1 RTP4 TRANK1 NRCAM ARHGAP6 SULF2 FLNC MUC5AC SCG5 SACK1D ITGA5 GTF2E1 ZNF7 WARS1 ASB9 SHISA7 TXLNA TMPRSS4 UMAD1 RNPC3 RNF175 VPS39 NAV2 IL22RA1 ATAD2 IL1R2 DUSP15 ATP12A JPH3 ANLN FOXRED2 AMDHD2 TMEM25 LMTK1 PRR5L MLKL COL16A1 GDF10 KIAA1191 TANC1 NLRC5 GIGYF2 SLFN11 APAF1 ARL6 KDM2B PPP1R17 MEMO1 KCNAB2 ENAM PFKFB4 MDFI PPIP5K1 WIZ CTSV SLC15A3 FAM20B ATF3 ARHGAP9 FAM111B FGF9 ELOVL6 CLEC4F CWH43 SPATS2L ANKRD16 MMP13 NKTR DNAJC10 BPI SUSD1 UBXN8 AFF1 CDK13 TFRC TNRC6C CACNA1G RNF4 S100A11 KANSL1L NBAS CFAP263 RSAD2 ZNF777 SRPK2 SEMA3F DUSP28 EML5 RALGAPB CNTN3 KGD4 MINK1 NUP88 TTLL6 VRK1 TAP1 INA MME ATP7B CDK12 BMX MDK JMJD6 ITGAM SLC12A3 SLCO6A1 ZFP37 PCNT TM4SF1 NEK8 CKAP5 ORMDL3 MAGED2 IRF7 KCNIP3 FBXO40 PPFIA2 MTHFR ZBP1 PABPC4 INTS6 MCOLN3 CCNB3 SLC27A1 NBEA ZNF444 UGDH ETV1 MS4A8 EPHB2 AQP4 MX1 UNC13C TSC22D3 MAPK8IP1 ME1 DDR1 RIMS3 KAZN PRSS16 FRMD3 DENND1A MYO18A MGA SUCNR1 SLC4A11 PPP1R10 PIGR PBRM1 DNAJB12 CST6 IFIT3 ATP6V1C2 APBB3 LAMA3 ABO IFI44 RIMS1 FGFBP3 ZNF775 AREL1 ARHGEF12 EHF CYLD AGO3 UCK2 DTNA STAU2 ITIH5 LRP2 MSTO1 NRXN2 DUSP3 SIDT1 CAPG SLC35B2 ZGRF1 MAPK8IP3 ST8SIA6 PAK3 ADAMTS16 GRP MYOCD CCDC17 FAM167A TNC CALD1 DPH2 POC1A YPEL2 DTX3L SH3BP4 RUSC2 ABCC5 FOXS1 RNF186 TIAL1 ACVR2B KIF21A ARID4B OXR1 ZNFX1 LSM14A MGAT4A PHKA1 PRKAR1A PRXL2A SLC6A9 KDM3A XPOT TTC7B HERC6 MX2 CEP112 CADPS2 SLC16A1 PRELID3B NRP2 PTPRZ1 UCKL1 TANGO6 FGF21 PIK3C3 ERICH4 IFT88 IL33R GRM7 ABCC9 PTPRT TPBG GABRB1 MBTD1 SLC12A6 PNPT1 FAT1 SCN3A ARHGAP39 PPP6R3 PARD3 R3HDM1 TCF4 DHX58 SLC35F4 PTH2R MAN2C1 FAM177B MYO19 SIRT5 SP3 CASK RERE CHUK PDE4DIP EDIL3 APOE PRDM8 RCOR3 PDE4B SACS MOB1B IL17RE ZBTB17 MYH11 TINAGL1 JADE2 AKT1S1 UBA7 TLCD1 RASGRP1 HERC5 CACNG1
Column: Table_4.XLSX-Sheet1-Unnamed_2
Caption: were upregulated while 351 were downregulated in P16 compared with C16 (Figure 2A and **Supplementary Table S4**)  Click here for additional data file

Genes (7): FOXS1 CXCL10 RSAD2 CST6 TGFB1 GRP CST3
Column: fgene-11-568017.nxml--mRNA
Caption: were detected located near the LNC_005256, LNC_006979, LNC_007223, LNC_010092, LNC_002677, LNC_005318, LNC_009053, and LNC_004709 (**Table 2**)  Genomic association between lncRNAs and nearby reproductive related genesCST3TGFB1LGALS15CST6CXCL10FOXS1GRPRSAD2

Paper: PMC7649795
